Paper: PMC12663176
Source: Rummagene, which extracts columns of genes from supplementary tables. Genes are given as human symbols even where the study used another organism, and not in the table's order.

Column: 41467_2025_Article_65811.nxml-Table_1-Genes
Genes (6): A2M CD46 F2RL2 FCN1 PLAT VTN

Column: 41467_2025_65811_MOESM1_ESM.pdf-257-Genes
Genes (35): C1QA C1QB C1QC C4BPA C4BPB C8A C8B CD46 CD55 CFH CFHR1 CFHR2 CFHR3 CFHR4 CFHR5 CFI COLEC11 CR1 CR1L CR2 CRP F13B F3 F5 FCN3 FGA FGB IGK KNG1 MASP1 MASP2 PROC PROS1 SERPINC1 TFPI

Column: 41467_2025_65811_MOESM1_ESM.pdf-258-FGG
Genes (39): A2M BDKRB2 C1R C1S C2 C3AR1 C4A C4B C4B_2 C5 C6 C7 C9 CD59 CFB CLU COLEC10 CPB2 F10 F11 F12 F13A1 F2 F2R F2RL2 F7 FCN1 FCN2 IGH KLKB1 MBL2 PLAT PLAU PLG SERPINA1 SERPINA5 SERPINE1 SERPING1 VWF

Column: 41467_2025_65811_MOESM1_ESM.pdf-259-BDKRB1
Genes (20): C1QBP C3 C5AR1 C5AR2 CD93 CFD CLTC F2RL3 GZMM IGL ITGAX ITGB2 LMAN1 PLAUR PROCR SERPINB2 SERPIND1 SERPINF2 THBD VTN

Column: 41467_2025_65811_MOESM4_ESM.xlsx-Supplementary_Data_1-Unnamed_2
Genes (96): A2M BDKRB1 BDKRB2 C1QA C1QB C1QBP C1QC C1R C1S C2 C3 C3AR1 C4A C4B C4BPA C4BPB C4B_2 C5 C5AR1 C5AR2 C6 C7 C8A C8B C9 CD46 CD55 CD59 CD93 CFB CFD CFH CFHR1 CFHR2 CFHR3 CFHR4 CFHR5 CFI CLTC CLU COLEC10 COLEC11 CPB2 CR1 CR1L CR2 CRP F10 F11 F12 F13A1 F13B F2 F2R F2RL2 F2RL3 F3 F5 F7 FCN1 FCN2 FCN3 FGA FGB FGG GZMM IGH IGK IGL ITGAX ITGB2 KLKB1 KNG1 LMAN1 MASP1 MASP2 MBL2 PLAT PLAU PLAUR PLG PROC PROCR PROS1 SERPINA1 SERPINA5 SERPINB2 SERPINC1 SERPIND1 SERPINE1 SERPINF2 SERPING1 TFPI THBD VTN VWF

Column: 41467_2025_65811_MOESM6_ESM.xlsx-Figure1_source_data-Figure_1
Genes (5): A2M C4A CFI F2R F2RL2

Column: 41467_2025_65811_MOESM6_ESM.xlsx-Figure5_source_data-Figure_5; 41467_2025_65811_MOESM6_ESM.xlsx-Figure6_source_data-Figure_6
Genes (8): A2M CFI F2R F2RL2 F3 FGA FGG SERPINE1
